Paper: PMC13739742
Source: Rummagene, which extracts columns of genes from supplementary tables. Genes are given as human symbols even where the study used another organism, and not in the table's order.

Column: 41564_2026_2469_MOESM6_ESM.xlsx-Fig_2a-Unnamed_0
Genes (82): ARHGAP22 ARHGAP23 BTLA C3AR1 CARD6 CD200 CEBPD CFAP44 CLNK CREB3L3 CTSE CTSH CXCR5 DHRS9 DPP4 DSE EMILIN1 FABP3 FSD1L GASK1B GDF7 GM2A GPAT3 GTF2IRD1 HDX HMSD HRH1 HSF5 IKZF2 IKZF4 INKA2 JAM3 JDP2 KIF4A KSR2 LAD1 LGALS3 LPL LRP12 LTBP1 LZTS1 MACC1 MAL2 MMP10 MPZL2 MSC MYO1B NCMAP NCS1 NRIP3 OSGIN1 PALLD PCOLCE2 PLD1 PLIN2 POGLUT2 PPARG PXDC1 RASAL2 RASD1 SCHIP1 SDC4 SH3PXD2B SIRPB2 SLC7A2 SMOX SOCS2 SPINT1 SPRED2 SUSD2 TIGIT TLCD5 TMCC3 TNS3 TP63 TRIM29 TRPM2 TSC22D4-C7ORF61 TYRO3 VASN ZNF80 ZSWIM1

Column: 41564_2026_2469_MOESM7_ESM.xlsx-Fig_3b-of_expression
Genes (9): CCR7 CD209 CD274 CD40 CD80 CD83 CD86 HAVCR2 MRC1

Column: 41564_2026_2469_MOESM13_ESM.xlsx-Extended_Data_Fig_4a-Unnamed_0
Genes (376): ABCB1 ABHD15 ABI3 ACER2 ACHE ACTL10 ACTN1 ADD2 ADGRE1 ADPRM ADTRP AEBP1 AGMAT AK5 AKAP3 AKAP6 ALDH7A1 ALS2CL AMN ANKRD26 ANKRD31 ANKRD55 APBA2 APOBEC3A_B APOBR APP ARAP3 ARHGAP32 ARHGEF11 ARHGEF18 ARMCX2 ARMCX4 ARMH1 ARSJ ASCL2 ATG9B ATP7B B3GALNT1 B3GNT8 B4GALNT3 B4GALT6 BCAS4 BCL7A BEND5 BEX3 BHLHE40 BTBD3 C12orf42 C14orf132 C1orf115 C1orf162 C2CD4D C2orf81 CA13 CACHD1 CACNA1I CAPN12 CARMIL1 CASP10 CCDC102B CCDC121 CCDC141 CCL8 CCNE1 CCR7 CD248 CDCA7L CDHR3 CDON CERCAM CERS6 CES4A CFAP298-TCP10L CHMP7 CHST12 CKLF-CMTM1 CLEC11A CLMB CNIH2 CNKSR1 CNKSR2 CNTLN COL18A1 COLQ CR2 CRB3 CSGALNACT1 CXCL10 CYB561 CYSLTR1 CYSLTR2 DACT1 DBNDD1 DCBLD2 DCHS1 DENND3 DGKA DLG5 DMKN DNAH6 DSC1 E2F5 EDAR EFHD2 EIF4EBP3 ELOVL6 EML1 ENPP2 EPHB1 EPHB4 EPHX2 ERN1 ETFBKMT EXPH5 FAM117B FAM153A FAM43A FCHO2 FCN1 FEZ1 FGD2 FHIT FTCDNL1 GAB3 GAL3ST4 GAS1 GAS2L1 GAS6 GCAT GCNT4 GCSAM GFPT2 GGT7 GIPC3 GLIPR2 GLS2 GNA11 GNAI1 GOLGA7B GP5 GPA33 GPC2 GPR146 GPRASP1 GPRASP2 GPRC5B GRAP GRAPL GRIK1 GRIP1 HAPLN3 HEMGN HES4 HEY2 HKDC1 HPCAL4 HYKK ICA1L IGF1R IGSF9B IL12RB2 IL15 IL6ST INF2 ISM1 ITGA6 KALRN KANK1 KCNH2 KCNQ1 KCNQ3 KCNQ5 KCTD11 KLF10 KLF2 KLF7 KLHL29 KLHL3 KLHL34 KLRB1 KRT73 LAMA2 LATS2 LDLRAP1 LEF1 LIMS2 LMO7 LOC102725035 LOC107986860 LOC124901876 LOC124903698 LONRF3 LRP6 LRRC24 LRRN3 LTK LYAR LYPD3 MAL MAML2 MAN1C1 MCF2L MCMDC2 MCOLN3 ME1 MEOX1 MFAP3L MICU3 MINAR1 MINDY1 MMP24 MMP25 MTUS1 MYBL1 MYO1F NAP1L3 NBEA NBPF9 NCALD NCR3LG1 NEO1 NET1 NHLRC4 NHSL2 NMNAT3 NOG NOS3 NTNG2 OCM OLFM2 OR3A2 PASK PCSK5 PDK1 PHGDH PHOSPHO1 PIANP PITPNM2 PKP2 PLAG1 PLCB1 PLCL1 PLEKHA7 PLEKHF1 PLEKHG3 PLEKHG4 PLLP PLPP2 PLXDC2 PLXNA2 PLXNA4 PLXND1 PNMA8B PNPLA7 PRG4 PRKAR1B PRKCA PRKG2 PROCR PRR5-ARHGAP8 PRSS35 PTGR2 PTK2 PTPRK PTPRO PTPRS RAB43 RAI2 RALGPS2 RASGEF1A RASGRP2 RASSF4 RASSF6 RBM11 RCAN3 REXO5 RGMB RGS3 RIC3 RMI2 RNF157 RNF175 RNFT2 RPS6KL1 RTKN2 RTN4RL2 SAP30 SCART1 SCML1 SCML2 SDK2 SELL SELP SERINC5 SESN3 SGTB SH3BGRL2 SH3RF3 SIGLEC9 SIPA1L2 SLC16A10 SLC22A15 SLC22A17 SLC22A23 SLC25A45 SLC27A3 SLC35F3 SLC40A1 SLC44A3 SLC44A5 SLC4A10 SLC4A4 SLFN14 SMIM5 SMKR1 SMPD3 SNED1 SNN SNPH SOX13 SPIN3 SPON1 SSTR3 ST6GALNAC1 STAP1 STOX1 SULT1B1 SUSD4 SYDE2 TAFA2 TARP TBC1D16 TBC1D8B TBXA2R TCEA3 TCP11L2 TECPR1 TESPA1 TLR9 TMEM169 TMEM171 TMEM220 TMEM232 TMEM272 TMEM45B TMIE TNFSF14 TRABD2A TSPAN15 TSPOAP1 TTN TXK TXNRD3 UBASH3B UBE2E2 UBXN10 USP51 USP6NL VASH2 VIPR1 VMO1 VSIG1 WNT1 WNT7A ZBTB16 ZC4H2 ZDHHC14 ZNF285 ZNF358 ZNF442 ZNF469 ZNF492 ZNF516 ZNF541 ZNF563 ZNF844

Column: 41564_2026_2469_MOESM13_ESM.xlsx-Extended_Data_Fig_4b-Unnamed_0
Genes (202): ACSL1 ADAM9 ADGRE2 ADGRF1 AGR2 AKR1C2 ALPL ARHGAP22 ARHGAP23 ARSJ ATF3 B3GNT8 B4GALT6 BCAR3 BMP6 BPIFA1 BST1 BTLA C1orf116 C3AR1 CARD6 CD163 CD200 CDCP1 CEACAM3 CEBPD CFAP44 CHST15 CLCN5 CLDN1 CLDN23 CLDN4 CLDN7 CLNK COL15A1 CP CREB3L3 CTNND1 CTSE CTSH CXCL16 CXCR5 CYSLTR2 DGAT2 DHRS9 DMKN DNER DPP4 DPYSL3 DSE DSP DUSP6 DYSF EDN1 EFEMP1 ELF3 ELOVL6 EMILIN1 EMP2 ERRFI1 ETV5 FAAH2 FABP3 FAM124A FSD1L FSTL1 GAS2L1 GASK1B GCSAM GDF15 GDF7 GGT5 GJB2 GM2A GNG12 GPAT3 GPC4 GPR84 GTF2IRD1 HDX HLX HMSD HRH1 HSF5 HYKK IGFBP3 IKZF2 IKZF4 INKA2 IRAK2 ITGB4 JAM3 JDP2 JUP KHDRBS3 KIF4A KMO KSR2 LAD1 LAMB2 LGALS3 LOC124901110 LPL LRP12 LRP6 LTBP1 LYG2 LZTS1 MACC1 MAL2 MCEMP1 MFSD2A MGLL MICU3 MISP MMP10 MMP24 MMP7 MPZL2 MSC MT1G MYO1B NCMAP NCS1 NFAM1 NIBAN2 NPTX1 NRIP3 OSGIN1 OSMR P4HA2 PALLD PARM1 PAX8 PCOLCE2 PDGFRA PEG10 PERP PIGR PLD1 PLIN2 POGLUT2 PPARG PTGES PTGR1 PXDC1 PYGL QPCT RALGPS2 RASAL2 RASD1 RMI2 RND1 S100A14 SCHIP1 SDC1 SDC4 SDK2 SELENOP SELL SERINC2 SERPINA3 SESN3 SFN SH3PXD2B SIRPB2 SLC44A3 SLC6A14 SLC6A8 SLC7A2 SLPI SMOX SOCS2 SOD2 SOWAHC SPINT1 SPRED2 STEAP3 SUSD2 TACSTD2 TAF4B TBC1D30 TCN2 TIGIT TLCD5 TMC5 TMCC3 TMEM273 TMEM45A TNS3 TP63 TRIM29 TRPM2 TSC22D4-C7ORF61 TYRO3 UNC5B VASN VNN1 WFDC2 WLS ZNF80 ZSWIM1
